Gene lists read by software from the paper's tables and supplementary files (Rummagene). Names were converted to human gene symbols, whatever the organism studied; row order is not kept.

Genes (14): B2M, BTG1, BTG2, BTG3, CNOT10, CNOT2, CNOT3, CNOT4, CNOT7, DHX36, MMP2, PARN, TOB1, TOB2
Column: srep11836.pdf-0-Genes

Paper: PMC4488834
